Paper: PMC4865176
Source: Rummagene, which extracts columns of genes from supplementary tables. Genes are given as human symbols even where the study used another organism, and not in the table's order.

Column: pone.0155554.s006.xlsx-S1_Table-Unnamed_3
Caption: **S1 Table**  Comparison of prenatal smoking associated differentially methylated CpGs in children and adolescents.The table compares effect sizes, and uncorrected P-values across cohorts. Values that remained significant after applying Bonferroni (SEED, 0.05/26 = 1.92 x 10−3) or Benjamini-Hochberg (ALSPAC, CHOP and SYS) corrections are indicated in bold. Abbreviations: Chr, chromosome; Δβ, difference in DNA methylation level between offspring exposed and non-exposed to prenatal tobacco smoke; SEED, The Study to Explore Early Development; USA, the United States of America; CHOP, The European Childhood Obesity Project; BE, Belgium; DE, Germany; IT, Italy; ES, Spain; ALSPAC, The Avon Longitudinal study of Parents and Children; UK, the United Kingdom; SYS, The Saguenay Youth Study; Can, Canada. Model adjustments: SEED: Model adjusted for genetically estimated racial ancestry, autism spectrum disorder (ASD), sex, maternal education, maternal age, cell type proportions (Table 2, [8]). CHOP: Model adjusted for age + sex + maternal education + cell type proportions + 30 PC + study centre + postnatal parent smoking (Table 1, our study). ALSPAC-7.5 y.: Model adjusted for paternal smoking (Table S8, [7]). SYS: Model adjusted for age, sex, batch and blood cell fractions (Table 2 Model A, [6]). ALSPAC-17.7 y.: Model adjusted for paternal smoking (Table S9, [7]).(XLSX)  Click here for additional data file
Genes (7): AHRR, CNTNAP2, CYP1A1, FRMD4A, GFI1, KLF13, MYO1G
